Paper: PMC12104127
Source: Rummagene, which extracts columns of genes from supplementary tables. Genes are given as human symbols even where the study used another organism, and not in the table's order.

Column: 12672_2025_2754_MOESM1_ESM.xls-Table_S1-Unnamed_66; 12672_2025_2754_MOESM1_ESM.xls-Table_S6-27_common_elements_in_DEGs_Genecards_CTD_and_Pyroptosis
Genes (27): BAK1, BAX, CASP3, CASP4, CASP5, CASP6, CASP8, CASP9, CHMP2B, CHMP6, CYCS, DHX9, ELANE, GSDMA, GSDMB, GSDME, GZMB, HMGB1, IL18, IL1A, IRF1, NLRP3, PRKACA, PYCARD, TIRAP, TP53, TP63

Column: 12672_2025_2754_MOESM1_ESM.xls-Table_S5-Pyroptosis-related_genes_from_literature_and_databases
Genes (57): AIM2, APIP, BAK1, BAX, CASP1, CASP3, CASP4, CASP5, CASP6, CASP8, CASP9, CHMP2A, CHMP2B, CHMP3, CHMP4A, CHMP4B, CHMP4C, CHMP6, CHMP7, CYCS, DHX9, ELANE, GPX4, GSDMA, GSDMB, GSDMC, GSDMD, GSDME, GZMA, GZMB, HMGB1, IL18, IL1A, IL1B, IL6, IRF1, IRF2, NAIP, NLRC4, NLRP1, NLRP2, NLRP3, NLRP6, NLRP7, NLRP9, NOD1, NOD2, PJVK, PLCG1, PRKACA, PYCARD, SCAF11, TIRAP, TNF, TP53, TP63, ZBP1

Column: 12672_2025_2754_MOESM1_ESM.xls-Table_S6-Top_10
Genes (10): CASP3, CASP8, CASP9, CYCS, GSDME, IL18, IL1A, NLRP3, PYCARD, TP53
